Paper: PMC9097074 (part 2 of 2)
Gene lists read by software from the paper's tables and supplementary files (Rummagene). Names were converted to human gene symbols, whatever the organism studied; row order is not kept.

Column: 12920_2022_1241_MOESM1_ESM.xlsx-Supplementary_table-Unnamed_6
Caption: analysis. Figure 3b shows the significance of these genes in the red module, and **1**  Additional file 1. The detailed gene information of each module
Genes (1544): A2M, AACS, AARS2, AATF, ABCC10, ABCC6, ABHD12, ABRAXAS1, ACAA2, ACBD6, ACD, ACOT4, ACOX3, ACP2, ACP6, ACTA2, ACTL6A, ADAMTS9, ADAP2, ADGRE5, ADGRL1, ADH6, ADM, ADPRM, ADSL, ADSS1, AFAP1, AFG2A, AGFG1, AGTPBP1, AHNAK2, AK8, AKAP12, AKR1C3, ALAS1, ALDH3B2, ALG14, ALKBH7, AMIGO1, AMIGO2, AMOTL1, AMPD2, AMT, ANG, ANKRD12, ANKRD23, ANKRD35, ANKRD36B, ANKRD36C, ANKRD45, ANKRD49, ANKRD9, ANO3, AP1S3, AP4B1, AP4S1, APLN, APOBEC3B, APOBEC3G, AQP4, ARAP3, ARFIP2, ARHGAP27, ARL15, ARMCX2, ARMCX6, ARMH3, ARRB1, ARSJ, ASB3, ASCC1, ASCC3, ASL, ASNS, ASRGL1, ASTE1, ATAD2, ATG10, ATG4A, ATP10B, ATP12A, ATP13A2, ATP13A4, ATP13A5, ATP5MK, ATP6V0C, ATP6V1G1, ATXN7L1, AUH, AURKA, AVEN, AVPI1, AZGP1, B3GALNT1, B4GALT6, BACE2, BAD, BAG1, BAIAP2L1, BBLN, BBS1, BBS12, BCAM, BCAR3, BCKDK, BCL2L14, BCS1L, BEND5, BEX3, BHLHE40, BID, BIRC3, BIRC5, BLOC1S4, BLVRB, BLZF1, BMAL1, BNIP3, BOLA3, BPGM, BRAP, BRIX1, BTD, BTG2, BTG3, BTN3A1, BTN3A2, C11orf68, C12orf75, C14orf132, C14orf93, C15orf61, C1QBP, C1QTNF3, C1orf116, C1orf122, C1orf50, C1orf56, C22orf23, C2CD4A, C2CD4B, C2orf81, C2orf92, C6orf52, C8orf33, C9orf152, CABCOCO1, CACNA1D, CALHM6, CAMLG, CANT1, CAPN13, CAPN3, CAPN8, CAPNS2, CARD6, CASP9, CATSPERB, CATSPERE, CAV2, CAVIN2, CAVIN3, CBLN3, CBX4, CC2D1B, CCDC13, CCDC157, CCDC158, CCDC24, CCDC30, CCDC34, CCDC51, CCDC80, CCDC81, CCDC86, CCDC90B, CCDC9B, CCL26, CCNB1, CCNE2, CCNYL1, CDC42EP5, CDIPT, CDKN1A, CDKN2B, CDKN2C, CDNF, CDT1, CEACAM7, CEL, CELF6, CENPT, CENPX, CEP128, CEP15, CEP290, CEP295, CEP350, CEP41, CEP55, CEP72, CERK, CES2, CFAP157, CFAP184, CFAP46, CFAP92, CFAP95, CFD, CFH, CFP, CH25H, CHAC2, CHAD, CHCHD1, CHCHD10, CHCHD4, CHDH, CHI3L1, CHMP4C, CIAPIN1, CIB2, CIDEB, CIMAP1B, CIMIP6, CIP2A, CKS2, CLCNKB, CLDN10, CLEC11A, CLHC1, CLIC5, CLOCK, CLTRN, CMC1, CMSS1, CMTM7, CMYA5, CNFN, CNKSR1, CNKSR3, CNPY3, CNTD1, COA3, COG2, COL24A1, COL4A6, COL6A1, COL7A1, COL9A2, COLGALT2, COMMD7, COMMD8, COPRS, COPS5, COPZ1, COQ6, CORO1B, CORO7, COX10, COX14, COX15, COX17, COXFA4L3, CPAMD8, CPQ, CPS1, CPT2, CPXM2, CRACD, CRISP2, CRNKL1, CSAD, CSGALNACT1, CSNK1G1, CST3, CST6, CSTA, CSTF1, CSTF2T, CSTPP1, CTNS, CTRL, CTSH, CTTNBP2, CUEDC2, CWH43, CXXC5, CXorf58, CYB5R2, CYB5R3, CYBC1, CYGB, CYP26A1, CYP2C18, CYP2C8, CYP2E1, CYP2F1, CYP4F11, CYP4F12, CYP4F3, CYP4Z1, CYSRT1, DAP, DAPL1, DCST2, DCTN3, DCXR, DDX11, DDX39A, DDX41, DDX56, DEDD2, DEF6, DEFB1, DENND4A, DEPTOR, DERA, DGKA, DIAPH2, DIAPH3, DIO1, DISP1, DKK3, DLGAP1, DMAC1, DMPK, DNAAF2, DNAJC15, DNAJC22, DNASE1L1, DNER, DNHD1, DNPEP, DOK7, DOT1L, DPH2, DPH3, DPM3, DPP3, DQX1, DRAM1, DRC1, DSCAML1, DSEL, DUOX2, DUSP2, DUSP23, DVL3, DXO, DYDC2, DYNC1I2, EBAG9, ECHDC2, ECT2, EDF1, EEF1AKMT2, EEF2KMT, EFCAB11, EFEMP2, EFHD1, EFNA1, EFNB2, EFNB3, EFS, EGFL6, EHMT1, EID2, EID2B, EIF2AK4, EIF2B2, EIF2B3, EIF3G, EIF4E2, EIPR1, ELAVL1, ELF4, ELOB, ELOC, ELOF1, EMC1, EME1, EMILIN3, EMP1, ENDOG, ENOPH1, ENOSF1, ENTPD3, ENTPD6, ENTREP1, ENTREP3, EPHA4, EPN3, EPRS1, EPS8L1, ERAL1, ERP27, ESPN, ETFRF1, EVA1C, EXOC7, FA2H, FAAH2, FAHD1, FAM107A, FAM110C, FAM114A1, FAM149A, FAM217B, FAM3B, FAM50B, FANCD2, FAS, FASTKD3, FBF1, FBLN1, FBXL15, FBXO16, FBXO31, FBXO36, FBXO6, FCGBP, FCGRT, FCN3, FCSK, FECH, FGF13, FGFBP1, FGFBP2, FHL2, FIG4, FKBP11, FKBP14, FKBP15, FKBP1B, FKRP, FLOT1, FMO3, FMO4, FMOD, FNBP1, FOXE1, FOXH1, FOXP4, FTSJ1, FUCA2, FUNDC1, FUT3, FXYD1, FYN, GABRB3, GAK, GALNT12, GAREM1, GAS2, GAS2L1, GCM1, GCNT3, GCSH, GDE1, GDF15, GDPD1, GDPGP1, GEMIN4, GEN1, GGCX, GGH, GGT6, GIMAP2, GIN1, GINS1, GIT2, GJA4, GJB2, GKAP1, GLB1L3, GLIS3, GLRX2, GMNN, GMPS, GNA15, GNB4, GNE, GNL3, GORAB, GPATCH1, GPLD1, GPN3, GPR160, GPR162, GPR39, GPRASP1, GPRASP3, GPRC5A, GPS2, GPSM3, GPX1, GPX2, GRHL1, GRIP1, GSDME, GSKIP, GSS, GSTO1, GSTO2, GSTT1, GTF2H5, GTF2IRD1, GTF2IRD2, GTF3A, GXYLT1, GYG1, GZMB, H2AC18, H2AC8, H2AZ1, H2BC12, H2BC12L, H2BC5, H2BC6, H2BC9, HACL2, HAUS1, HAUS3, HAUS6, HBB, HBS1L, HCAR3, HCFC2, HDAC11, HDDC3, HDHD3, HDLBP, HEBP1, HEBP2, HELQ, HERC6, HES1, HGH1, HIC2, HIGD2A, HINT2, HINT3, HLA-DMB, HLA-DPA1, HLA-DQB1, HLA-DQB2, HMBS, HMGN4, HMGN5, HMMR, HOGA1, HOMER2, HOXA1, HPGD, HPGDS, HPSE, HPX, HS3ST1, HS3ST6, HS6ST2, HSDL2, HYCC1, HYKK, IDO1, IDUA, IER5, IFI27, IFI6, IFIH1, IFIT1, IFIT3, IFITM1, IFITM10, IFITM2, IFITM3, IGF2BP3, IL18RAP, IL7, IMMP1L, IMP3, IMPA2, IMPDH1, INAFM1, ING1, INPP4B, INPP5E, INVS, IP6K2, IPO13, IQCN, IQGAP3, IRAK1, IRAK1BP1, IRAK3, IRF3, ISCU, ISG20, ISG20L2, ITGB3BP, ITPKC, ITPR3, JAK1, KAT8, KATNB1, KATNIP, KCNA1, KCNAB2, KCNE3, KCNE4, KCNJ16, KCNQ1, KCNRG, KCNS3, KCTD20, KCTD21, KDM6A, KIAA1586, KICS2, KIF17, KIF4A, KIN, KITLG, KIZ, KLC1, KLC2, KLC4, KLF2, KLF4, KLHDC7A, KLHDC8A, KLHDC9, KLHL32, KLHL41, KLHL5, KLHL6, KLHL9, KLK11, KLKB1, KPTN, KRABD4, KRCC1, KRT10, KRT15, KRT4, KRT5, KRT6A, KYAT1, KYNU, L3MBTL1, LACTB2, LAGE3, LAMB3, LAMP2, LAMTOR5, LAPTM4B, LARP6, LATS2, LAYN, LDOC1, LGALS2, LGMN, LHX6, LIG4, LIN37, LIN7B, LIPT1, LMF1, LONP1, LOXL4, LPAR1, LPAR5, LPAR6, LPCAT2, LRCH3, LRFN3, LRG1, LRP2, LRP2BP, LRP5, LRPAP1, LRRC14, LRRC17, LRRC36, LRRC4, LRRC43, LRRC57, LRRC59, LRRC8E, LRRCC1, LRRIQ3, LRRK1, LSM10, LSM2, LSM7, LTBP2, LTF, LTK, LXN, LY6E, LY6G5C, LYG1, LYSET, LYSMD1, MACROD1, MAFF, MALSU1, MALT1, MAML3, MAN1C1, MAN2C1, MANBAL, MAP2K6, MAPK15, MAPK8IP3, MAPRE2, MARCHF2, MARCHF3, MARK1, MARK3, MARVELD1, MASTL, MBD4, MBLAC2, MBTPS2, MCTS1, MCUB, MCUR1, MDH2, ME1, ME3, MEA1, MED16, MED27, MED8, MEIG1, MEN1, METTL15, METTL25B, METTL2B, MFAP3L, MGAT4B, MGLL, MGME1, MIA, MICAL2, MICALL2, MICOS13, MICU3, MID2, MIEN1, MIER2, MIF, MIMS2, MINK1, MIOS, MKKS, MKNK1, MLH1, MLH3, MLIP, MLKL, MLLT1, MLLT11, MLLT3, MOAP1, MOCOS, MOSPD1, MR1, MRI1, MRLN, MROH7, MRPL15, MRPL21, MRPL3, MRPL43, MRPL52, MRPL54, MRPS12, MRPS15, MRPS16, MRPS17, MRPS18A, MSANTD2, MSANTD4, MSRB1, MSRB2, MSTO1, MT1E, MT1G, MT1H, MT1HL1, MT1X, MT2A, MTCL1, MTFMT, MTFR2, MTMR11, MTO1, MTPAP, MTX1, MUCL1, MX1, MX2, MYCT1, MYD88, MYG1, MYH11, MYO1F, MYO5A, MYOT, MYRIP, MZF1, NAA38, NAA60, NAP1L2, NBPF8, NCAPH2, NCEH1, NCKIPSD, NCOA1, NCOA7, NCR3LG1, NDC80, NDST2, NDUFA1, NDUFA11, NDUFA2, NDUFA3, NDUFA6, NDUFA7, NDUFAF2, NDUFAF6, NDUFB11, NDUFB2, NDUFB4, NDUFB6, NDUFC1, NDUFS1, NECAP1, NECTIN3, NEDD9, NEK11, NEK2, NEURL3, NFATC2IP, NFIC, NFIL3, NFX1, NHP2, NIBAN1, NICN1, NICOL1, NINJ2, NIT1, NKX3-1, NLRC3, NLRC5, NLRP2, NME1, NME4, NMRK1, NOC4L, NOD2, NOL7, NOP10, NOP16, NOP2, NOP58, NOPCHAP1, NOSIP, NPTX2, NRG2, NSDHL, NSMCE1, NSUN4, NTN5, NUBP2, NUDCD2, NUDT4, NUFIP1, NUP155, NUP214, NUP43, NUP62, NUP88, NUSAP1, NXF3, NXPE3, NXT1, OAS1, OCEL1, ODR4, OGFOD1, ORC5, OSBPL7, OSER1, OST4, OVGP1, P4HTM, PAAF1, PABPC1L, PAICS, PAMR1, PAOX, PAPSS2, PARM1, PATJ, PATL2, PAX1, PBLD, PCDH17, PCED1B, PCK2, PCNA, PCP4L1, PCTP, PDCD2, PDGFC, PDHX, PDK3, PDLIM4, PDZD11, PEPD, PEX12, PEX14, PEX39, PEX7, PF4V1, PFAS, PFDN1, PFN4, PGAM1, PGAP3, PGCKA1, PGLS, PHF20, PHGDH, PHKA2, PHKB, PHLDB2, PHOSPHO2, PHYH, PI3, PIAS4, PID1, PIDD1, PIERCE1, PIGG, PIGV, PIGZ, PIK3IP1, PIN1, PINLYP, PIP, PIP4P2, PJVK, PKIA, PLA2G4A, PLAG1, PLCB1, PLCB4, PLCD4, PLCE1, PLCXD1, PLEK2, PLEKHA6, PLEKHG6, PLOD2, PLOD3, PLPP1, PLTP, PLXNA1, PLXNB2, PMAIP1, PML, PMM2, PNKD, PNPLA6, PNPLA8, POFUT4, POLE3, POLE4, POLR1D, POLR1F, POLR2C, POLR2I, POLR2L, POLR3B, POLRMT, POMT2, PON2, PON3, POP7, POU2AF3, POU2F3, PPA2, PPARGC1B, PPDPF, PPFIBP2, PPL, PPM1L, PPP1R13L, PPP1R14D, PPP1R16B, PPP1R21, PPP1R36, PPP1R7, PPP2R5A, PPRC1, PPT1, PRDX2, PRDX4, PREB, PRELID2, PRF1, PRKACB, PRKCSH, PRKD1, PRNP, PROSER1, PROSER2, PRPF8, PRPS1, PRPSAP1, PRR18, PRTFDC1, PRUNE2, PRXL2B, PSAT1, PSENEN, PSMA7, PSMB9, PSMD9, PSMG1, PSTPIP2, PTGER4, PTGR2, PTPN20, PTPN23, PTPRA, PTPRG, PTPRN2, PTRH2, PTTG1, PUDP, PUS3, PWWP3B, PYCARD, PYCR3, QDPR, QSER1, QTGAL, RAB11A, RAB1B, RAB20, RAB25, RAB26, RAB27B, RAB38, RAB40C, RAC2, RAD23A, RAD50, RAD51AP1, RADX, RAE1, RAI1, RALGDS, RAP1A, RAP1GAP, RASIP1, RASSF2, RASSF3, RBBP9, RCCD1, RCHY1, REEP6, REPIN1, RFC3, RFC5, RFTN1, RGCC, RGL2, RGS17, RGS19, RGS2, RGS7BP, RHOF, RHOT1, RHOXF1, RIBC1, RIMS1, RINT1, RIPK2, RIPOR3, RITA1, RLN2, RMDN2, RMDN3, RNASEH2C, RNF135, RNF144A, RNF168, RNF187, RNF19B, RNF32, RNF39, ROBO1, RORC, RPL22L1, RPP25L, RPS15, RPUSD3, RRM2, RRP12, RRP36, RSKR, RSPH14, RUSC1, RUVBL2, RYR3, S100A16, SACK1B, SAMD12, SAMD9L, SAMM50, SAP130, SCAPER, SCARA3, SCGB2A1, SCN4B, SCN7A, SCNN1A, SCNN1G, SCO2, SCRIB, SCRN2, SCRN3, SDC2, SDF4, SDHAF4, SDR39U1, SEC14L3, SEC61B, SECTM1, SELENOH, SELENOM, SELENOO, SEMA4B, SEMA5A, SEMA6A, SERPINA6, SERPINB9, SERPINE2, SERPINI1, SETBP1, SF3A2, SF3A3, SF3B5, SGMS1, SGSM2, SGTB, SH3BGRL3, SH3RF2, SHANK2, SHANK3, SHC4, SHFL, SHISA8, SHKBP1, SHOC1, SHPK, SIDT1, SIDT2, SIN3B, SLAMF7, SLC12A8, SLC13A3, SLC16A14, SLC16A5, SLC1A1, SLC25A13, SLC25A29, SLC25A43, SLC25A46, SLC26A11, SLC26A7, SLC31A1, SLC35G1, SLC36A4, SLC38A1, SLC38A10, SLC38A12, SLC39A4, SLC41A2, SLC44A5, SLC45A3, SLC45A4, SLC46A3, SLC4A5, SLC51A, SLC66A1, SLC67A1, SLC6A13, SLC7A11, SLCO2A1, SLCO3A1, SLIRP, SLITRK6, SMAD9, SMDT1, SMIM10L1, SMIM17, SMIM20, SMIM26, SMIM31, SMKR1, SMTNL2, SMURF2, SMYD4, SNAPC5, SNIP1, SNRNP25, SNTB2, SNX2, SNX5, SOX15, SOX7, SPAG17, SPARCL1, SPATA20, SPATA2L, SPATA4, SPATA7, SPHK2, SPINK5, SPIRE1, SPIRE2, SPMIP8, SPPL2B, SPRR1B, SPRR3, SPSB3, SPTAN1, SPTSSA, SPTSSB, SRA1, SRD5A1, SRD5A3, SREK1IP1, SRP72, SRPRB, SRPX2, SRR, SSBP4, SSUH2, STAM, STEAP1, STEAP2, STK11IP, STK17A, STK26, STK39, STMP1, STRA6, STRC, STRN4, STS, STXBP1, STXBP4, STXBP6, STYK1, SUGP1, SULT1E1, SULT2B1, SUMO3, SURF1, SUSD1, SUSD4, SVIL, SVIP, SYBU, SYCE1L, SYNE4, SYNGR1, SYNJ1, SYT17, SYTL4, SYTL5, TADA1, TAF10, TAF4B, TAGLN2, TAP1, TBC1D22A, TBC1D24, TBC1D30, TBC1D8B, TBC1D9B, TBCCD1, TBCK, TCEAL3, TCEAL4, TCEAL9, TCF24, TCHP, TCIM, TCIRG1, TCN1, TDRP, TECPR1, TEKT3, TESK1, TF, TFCP2L1, TFF1, TFF3, TFPT, TGFB3, THAP9, THBS3, THEM4, TICAM1, TIGAR, TIGD1, TIMM10, TIMM13, TIMM29, TIMM9, TIMP1, TIMP4, TJP3, TLCD1, TLCD4, TLE2, TLN1, TLR1, TMC8, TMCO4, TMED3, TMEM106C, TMEM147, TMEM176A, TMEM178A, TMEM18, TMEM200A, TMEM200C, TMEM213, TMEM216, TMEM223, TMEM258, TMEM50B, TMEM61, TMEM71, TNFRSF25, TNFSF13, TNNI3K, TNS3, TOM1L1, TOMM40L, TOMM5, TPGS2, TPRG1L, TRADD, TRAF4, TRAF6, TRAPPC12, TRAPPC5, TRIM14, TRIM26, TRIM27, TRIM45, TRIM5, TRIM59, TRIM69, TRMT9B, TRNP1, TRNT1, TRPC1, TRUB2, TSEN2, TSHZ3, TSLIG1, TSLIG3C, TSLP, TSPAN11, TSPAN2, TST, TTC1, TTC17, TTC27, TTC6, TTC7B, TTF2, TTLL6, TUBB2A, TUBD1, TWIST1, TXNDC17, TYSND1, TYW3, TZMP1, UBAP2, UBE2I, UBE2L6, UBE2Q1, UBL5, UBR7, UBXN11, UCHL3, ULK3, UMAD1, UNK, UPK1B, UPRT, UQCC3, UQCR11, UQCRQ, URB1, URGCP, UROD, USP11, USP54, UTP18, UTP25, UTP4, VCF2, VCPKMT, VEGFA, VIPAS39, VIPR1, VKORC1, VMO1, VPS33B, VPS37B, VPS37C, VPS51, VPS72, VRK3, VTA1, VTCN1, VWA3B, WARS1, WDR17, WDR18, WDR43, WDR45, WDR59, WDR7, WDR86, WDR90, WHRN, WSB2, WWP2, XAF1, XDH, XG, XKRX, XPC, XYLT1, YARS2, YBX2, YDJC, YIPF3, ZBED3, ZBED8, ZBED8L, ZBTB24, ZBTB45, ZC3H12D, ZC3H3, ZDHHC11, ZDHHC16, ZDHHC21, ZDHHC6, ZFAND2A, ZFP1, ZFP2, ZFP36, ZFP69, ZFX, ZFYVE1, ZFYVE21, ZMYM6, ZNF100, ZNF138, ZNF142, ZNF143, ZNF165, ZNF184, ZNF195, ZNF2, ZNF214, ZNF232, ZNF268, ZNF273, ZNF274, ZNF275, ZNF311, ZNF329, ZNF333, ZNF334, ZNF341, ZNF35, ZNF383, ZNF385A, ZNF404, ZNF443, ZNF467, ZNF512B, ZNF518B, ZNF532, ZNF544, ZNF547, ZNF559, ZNF57, ZNF574, ZNF580, ZNF586, ZNF597, ZNF600, ZNF607, ZNF621, ZNF630, ZNF641, ZNF658, ZNF684, ZNF688, ZNF700, ZNF718, ZNF750, ZNF77, ZNF780A, ZNF789, ZNF813, ZNF823, ZNF83, ZNF837, ZNF85, ZSCAN16, ZSCAN18, ZSCAN26, ZSWIM1

Column: 12920_2022_1241_MOESM1_ESM.xlsx-Supplementary_table-Unnamed_7
Caption: analysis. Figure 3b shows the significance of these genes in the red module, and **1**  Additional file 1. The detailed gene information of each module
Genes (289): ACKR4, ADAMTS3, ADRB2, AGO3, AJM1, AKR1B10, ALDH3A1, ANKDD1A, ANKFN1, ANKHD1, ANKRD36, ANLN, ANXA6, APELA, APOD, AREG, ARK2C, ARSL, ATP6V1C2, AXDND1, B3GALT5, B4GALT5, BAALC, BCAT1, BCO1, BEST4, BEX2, BHLHE41, BICC1, BPIFB2, C11orf65, C14orf39, C3, C5, C6, C6orf141, CA3, CACNA2D1, CALCRL, CAPN14, CAPN9, CCDC124, CCDC163, CCDC66, CCDC68, CCR5, CDH11, CDH12, CDH2, CENPK, CFI, CHKB, CHP2, CHRNA9, CHST4, CIITA, CILP, CLCA4, CLDN8, CLGN, COL26A1, COX7A1, CPA4, CSF3, CSMD1, CSMD3, CXCL6, CYP17A1, CYP1B1, CYP24A1, DACT3, DDX3Y, DEFB124, DEPDC1, DTL, DUSP5, EDNRA, EGR1, EGR3, EIF1AY, ELAVL3, ELFN2, EML5, ENPP2, EPDR1, EPHA7, EPHX4, ERAP2, ETV5, F8, FAM184A, FBLN7, FDCSP, FHOD3, FKBP5, FLRT3, FMO1, FNTB, FOS, FOSB, FREM2, FRMD3, FRMD6, FSD1L, FYB2, GABRB2, GAD1, GAL3ST4, GASK1B, GBP3, GDA, GEM, GK5, GPR155, GPR183, GPR82, GRB14, GRM5, GRP, GTSF1, GUCY1A1, GXYLT2, HBD, HEPACAM2, HLA-DRB4, HMCN1, HS3ST3B1, HSD17B14, HSD17B2, HSPA12A, HSPA13, HTR2B, ICE2, ID2, IL1R2, INSM1, IP6K3, IRAK2, IRF5, ITGA6, ITGA9, JAK2, KBTBD11, KDM5D, KIF18B, KIFC3, KL, KLK10, KLRB1, LAIR2, LCN2, LEKR1, LMO3, LOC389831, LRRC2, LRRC69, LTB4R2, LY6D, LY9, MACF1, MAMDC2, MAP2, MAP3K7CL, MCTP1, MED12L, MGP, MIX23, MNMIP1, MSMB, MSS51, MUC13, MUC8, MXRA5, MYLK3, MYO15B, MYRFL, NAIP, NCOR2, NDNF, NFASC, NME9, NTS, P2RY13, PADI2, PBOV1, PCDHB16, PDZD4, PLA1A, PLAT, PLEKHG4B, PLXNC1, PNMA8A, PRB1, PRR32, PSCA, PTGDR, PTN, PTPN14, PTPRD, RAB11FIP3, RAP2C, RARRES1, RASGRP1, RASSF10, RBBP8NL, RCAN2, REEP1, RERG, RIGI, RNLS, RPRML, RPS4Y1, RUNX1T1, S100A12, SACK1D, SAMD3, SCEL, SCG3, SCGB3A1, SCGB3A2, SCNN1B, SCUBE1, SEC14L4, SEC31B, SERPINB5, SGK2, SH3TC2, SLC16A1, SLC16A6, SLC1A2, SLC22A15, SLC22A16, SLC23A1, SLC25A21, SLC25A27, SLC26A4, SLC6A16, SLC6A20, SNX29, SNX31, SPATA1, SPOCK3, SPP1, STAT4, SULF1, SYNM, TAS2R14, TCF15, TFPI, TGFB2, THSD4, TMEM106A, TMEM47, TMTC1, TNC, TOX, TRIM55, TRIM6, TRPC6, TUBB1, TXLNB, ULK4, UMODL1, USP9Y, VCAN, VGLL3, VIP, VLDLR, VXN, WASF1, WDR41, WFDC3, WNK4, WNT2B, WNT5B, ZFR2, ZFY, ZNF117, ZNF266, ZNF382, ZNF418, ZNF436, ZNF546, ZNF595, ZNF713, ZNF785, ZSCAN25, ZSCAN31, ZSWIM9
